Paper: PMC9409129
Gene lists read by software from the paper's tables and supplementary files (Rummagene). Names were converted to human gene symbols, whatever the organism studied; row order is not kept.

Column: ijms-23-09354.nxml--Target
Caption: are overview tables [Table 7, Table 8, Table 9, Table 10, Table 11 and **Table 12**]  miRNAs involved in sepsis-induced kidney dysfunction and their targets. ↑ indicates up regulation, ↓ indicates down regulationXISTCUL3PTEN/PI3K/AKTCDK6FOXO1-AIFM1PTENWNT5AIL-6HDAC4CXCL12THBS2DUSP7LPCAT3MEKK3/JNKJAK /STAT---BCL-2AKT1, mTOR, NOX5PPARGC1A, AKT3, NOX5, PIK3C3, WNT1
Genes (11): AIFM1 CDK6 CXCL12 DUSP7 FOXO1 HDAC4 IL6 LPCAT3 PTEN THBS2 WNT5A
